Paper: PMC9373537
Gene lists read by software from the paper's tables and supplementary files (Rummagene). Names were converted to human gene symbols, whatever the organism studied; row order is not kept.

Column: 12967_2022_3571_MOESM1_ESM.xlsx-Additional_S1-AARS
Caption: as essential genes responsible for osteosarcoma malignancy with a CERES score of < − **1**  Additional file 1: S1. A total of 785 genes critical for maintaining survival in 8 osteosarcoma cell lines
Genes (777): ABCB7, ABCE1, ABCF1, ACTL6A, ACTR10, ACTR2, AFG2B, AHCTF1, AIRIM, AKIRIN2, ALDOA, ALG11, ALG2, ANAPC1, ANAPC10, ANAPC11, ANAPC2, ANAPC4, ANAPC5, ANKLE2, AQR, ARCN1, ARL2, ARMC7, ATP2A2, ATP5MF, ATP6V0B, ATP6V0C, ATP6V1A, ATP6V1B2, ATP6V1E1, ATP6V1F, ATR, AURKA, AURKB, BANF1, BIRC5, BOP1, BRF1, BRF2, BRIX1, BUB1B, BUB3, BUD23, BUD31, BYSL, CACTIN, CARS1, CCNA2, CCNH, CCNK, CCT2, CCT3, CCT4, CCT5, CCT6A, CCT7, CCT8, CDAN1, CDC123, CDC16, CDC20, CDC23, CDC27, CDC37, CDC42, CDC45, CDC5L, CDC6, CDC7, CDC73, CDCA8, CDK1, CDK7, CDK9, CDT1, CENATAC, CENPK, CENPN, CENPW, CFAP298, CHAF1A, CHAF1B, CHEK1, CHERP, CHMP2A, CHMP4B, CHMP6, CIAO1, CIAO2B, CIAO3, CKAP5, CLNS1A, CLP1, CLTC, CNIH4, CNOT3, COPA, COPB1, COPB2, COPE, COPG1, COPS5, COPS6, COPS8, COPZ1, CPSF1, CPSF2, CPSF3, CPSF4, CPSF6, CRCP, CRNKL1, CSE1L, CSTF1, CSTF3, CTCF, CTDP1, CWC22, DAD1, DARS1, DBR1, DCTN5, DDB1, DDX10, DDX18, DDX20, DDX23, DDX24, DDX3X, DDX41, DDX42, DDX46, DDX47, DDX49, DDX51, DDX54, DDX55, DDX56, DHDDS, DHX15, DHX16, DHX33, DHX37, DHX8, DKC1, DNAJC17, DONSON, DPAGT1, DPH3, DTL, DUT, DYNC1H1, DYNC1I2, DYNLRB1, ECD, EEF1A1, EEF1G, EEF2, EEF2KMT, EFTUD2, EIF1AD, EIF1AX, EIF2B2, EIF2B3, EIF2B4, EIF2B5, EIF2S1, EIF2S2, EIF2S3, EIF3A, EIF3B, EIF3D, EIF3E, EIF3F, EIF3G, EIF3I, EIF4A1, EIF4A3, EIF4E, EIF5, EIF6, ELAC2, ELOB, ELOC, EPRS1, ERCC3, ERH, ESF1, ESPL1, ESS2, ETF1, EXOSC2, EXOSC3, EXOSC4, EXOSC6, EXOSC7, EXOSC8, FARSA, FARSB, FAU, FBL, FCF1, FNTA, FOXD4, FSAF1, GBF1, GEMIN5, GGTLC2, GINS1, GINS2, GINS4, GNL2, GNL3, GPN1, GPN2, GPN3, GPS1, GRPEL1, GSPT1, GTF2A2, GTF2B, GTF2E1, GTF2E2, GTF2H1, GTPBP4, H2AC15, H2AC16, H2AC20, H2BC11, H2BC15, H2BC5, H3C13, HARS1, HAUS1, HAUS3, HAUS5, HAUS6, HAUS7, HAUS8, HCFC1, HEATR1, HINFP, HMGCS1, HNRNPC, HNRNPH1, HNRNPK, HNRNPL, HSPA5, HSPA9, HSPD1, HSPE1, HYOU1, IARS1, IGBP1, IK, ILF2, ILF3, IMP3, INCENP, INTS1, INTS11, INTS3, INTS4, INTS8, INTS9, IPO7, ISCU, ISY1, KANSL1, KANSL3, KARS1, KAT8, KIF11, KIF18A, KIF23, KIN, KPNB1, KRR1, KRT8, LARS1, LAS1L, LONP1, LRR1, LSG1, LSM11, LSM2, LSM3, LSM4, LSM5, LSM6, LSM7, LSM8, LTO1, LUC7L3, LYRM4, MAD2L1, MAK16, MASTL, MCM2, MCM4, MCM5, MCM6, MCM7, MDN1, MED11, MED14, MED17, MED21, MED22, MED28, MED30, MED31, MED4, MED6, MED8, MEPCE, MFAP1, MMS22L, MPHOSPH10, MTBP, MTOR, MTREX, MYC, MZT1, NAA10, NAA50, NACA, NAPA, NARS1, NAT10, NCAPD2, NCAPG, NCBP1, NCBP2, NDC80, NEDD1, NEDD8, NELFB, NFS1, NIFK, NIP7, NKAP, NLE1, NMD3, NOB1, NOC4L, NOL10, NOL6, NOP16, NOP2, NOP56, NOP58, NPLOC4, NRDE2, NRF1, NSA2, NSF, NUBP1, NUBP2, NUDT21, NUF2, NUP133, NUP160, NUP205, NUP214, NUP85, NUP88, NUP93, NUS1, NUTF2, NVL, NXF1, OGT, OIP5, ORC1, ORC6, OSGEP, PABPN1, PAFAH1B1, PAM16, PCBP1, PCBP2, PCF11, PCNA, PDCD11, PDCD2, PDRG1, PES1, PFDN2, PFDN6, PHAX, PHB1, PHB2, PHF5A, PLK1, PMF1, PMPCA, PMPCB, PNN, POLA2, POLD1, POLD2, POLD3, POLE, POLE2, POLR1A, POLR1B, POLR1C, POLR1F, POLR2B, POLR2C, POLR2D, POLR2E, POLR2F, POLR2G, POLR2H, POLR2I, POLR2L, POLR3A, POLR3B, POLR3C, POLR3F, POLR3H, POLR3K, POP5, PPAN, PPIL2, PPP1CB, PPP1R11, PPP1R8, PPWD1, PRC1, PREB, PRELID1, PRELID3B, PRIM1, PRMT5, PRPF19, PRPF31, PRPF38A, PRPF38B, PRPF4, PRPF6, PRPF8, PSMA1, PSMA2, PSMA3, PSMA4, PSMA5, PSMA6, PSMA7, PSMB1, PSMB2, PSMB3, PSMB4, PSMB5, PSMB6, PSMB7, PSMC1, PSMC2, PSMC3, PSMC4, PSMC5, PSMC6, PSMD1, PSMD11, PSMD12, PSMD14, PSMD2, PSMD3, PSMD4, PSMD6, PSMD7, PSMD8, PSMG3, PSMG4, PUF60, PWP2, RABGGTA, RABGGTB, RACGAP1, RACK1, RAD21, RAD51, RAE1, RAN, RANGAP1, RBBP4, RBM14, RBM17, RBM19, RBM22, RBM25, RBM39, RBM8A, RBMX, RBMX2, RBX1, RCC1, RFC2, RFC3, RFC5, RIOK2, RMP64, RNF113A, RNGTT, RNPC3, RNPS1, RPA1, RPA2, RPA3, RPAIN, RPAP1, RPAP2, RPL10A, RPL11, RPL12, RPL13, RPL13A, RPL14, RPL15, RPL18, RPL18A, RPL19, RPL21, RPL23, RPL23A, RPL24, RPL26, RPL27, RPL27A, RPL3, RPL30, RPL31, RPL32, RPL35, RPL35A, RPL36, RPL37, RPL37A, RPL38, RPL4, RPL5, RPL6, RPL7, RPL8, RPLP0, RPLP1, RPLP2, RPP21, RPP30, RPP40, RPS10, RPS11, RPS12, RPS13, RPS15, RPS15A, RPS16, RPS18, RPS19, RPS2, RPS20, RPS21, RPS23, RPS24, RPS25, RPS27A, RPS29, RPS3, RPS4X, RPS5, RPS6, RPS7, RPS8, RPS9, RPSA, RRM1, RRM2, RRN3, RRP12, RRS1, RSL1D1, RTF2, RUVBL1, RUVBL2, SACM1L, SAE1, SAP18, SAP30BP, SART1, SART3, SBDS, SBNO1, SCFD1, SDAD1, SDE2, SEC13, SEC61A1, SEC61G, SEH1L, SF1, SF3A1, SF3A2, SF3A3, SF3B1, SF3B2, SF3B3, SF3B4, SF3B5, SF3B6, SFPQ, SIN3A, SKP1, SLC39A7, SLU7, SMC1A, SMC2, SMC3, SMC4, SMG1, SMR3B, SMU1, SNAPC1, SNAPC2, SNAPC3, SNAPC4, SNAPC5, SNRNP200, SNRNP25, SNRNP27, SNRNP35, SNRNP70, SNRPA1, SNRPB, SNRPC, SNRPD1, SNRPD2, SNRPD3, SNRPF, SNU13, SNW1, SOD1, SPC24, SPC25, SPCS2, SPCS3, SPDL1, SPOUT1, SRBD1, SRCAP, SRP14, SRP19, SRP54, SRP72, SRP9, SRRM1, SRSF1, SRSF2, SRSF3, SRSF7, SS18L2, SSRP1, SSU72, STX5, SUPT16H, SUPT5H, SUPT6H, SYMPK, SYS1, TAF1C, TAF6, TANGO6, TARS1, TBCB, TBCD, TBL3, TCP1, THAP1, THOC1, THOC2, THOC3, THOC5, THOC7, TICRR, TIGD1, TIMELESS, TIMM10, TINF2, TIPIN, TNPO3, TOMM22, TOMM40, TONSL, TOP2A, TOPBP1, TPX2, TRAPPC11, TRAPPC3, TRAPPC4, TRAPPC8, TRIAP1, TRMT112, TRRAP, TSG101, TSR1, TSR2, TTC27, TUBA1B, TUBB, TUBG1, TUBGCP2, TUBGCP3, TUBGCP5, TUT1, TXNL4A, TXNL4B, U2AF2, U2SURP, UBA1, UBA2, UBA52, UBE2I, UBL5, UBTF, UFD1, UPF2, URI1, USP36, USP39, USP5, USPL1, UTP11, UTP15, UTP20, UTP4, VARS1, VCP, VHL, VIRMA, VPS25, VPS28, WARS1, WBP11, WDHD1, WDR12, WDR33, WDR43, WDR46, WDR5, WDR55, WDR70, WDR74, WDR75, WDR77, WDR82, WEE1, XAB2, XPO1, XRCC5, XRCC6, YAE1, YARS1, YBX1, YJU2, YKT6, ZBTB11, ZBTB35, ZMAT2, ZMAT5, ZNF207, ZNF335, ZNF830, ZNHIT2, ZPR1, ZRSR2

Column: 12967_2022_3571_MOESM2_ESM.xlsx-Additional_S2-Tag
Caption: compare osteosarcoma tissues (n = 44) with normal tissues (n = 5) in the GSE19**2**  Additional file 2: S2. Fifty-nine genes with significantly altered expression among 785 essential genes in osteosarcoma tissue
Genes (59): AARS1, ABCE1, ACTR10, ANAPC10, ATP2A2, BIRC5, BYSL, C7, CCT3, COPB1, COPS8, CP, DDX10, DHFR, DNAJC17, DYNC1I2, EIF2S1, GNL3, GTF2H1, HP, HR, IPO7, LARS1, MAK16, MCM7, MED21, MTOR, NCAPD2, NMD3, NOP56, NUP93, PDCD2, PHB1, POLD1, POLD2, POLR2H, PPIP5K2, PRMT5, PRPF19, PSMA2, PSMC2, PSMC4, PSMC6, RPAP2, RPLP2, SDAD1, SF3B4, SNAPC1, SPC24, SS18L2, SYMPK, TCP1, TNPO3, TOMM40, UBA1, VPS28, WARS1, WDR12, ZBTB35
